Paper: PMC12828817
Gene lists read by software from the paper's tables and supplementary files (Rummagene). Names were converted to human gene symbols, whatever the organism studied; row order is not kept.

Column: mmc2.xlsx-3_-_ANOVA_analysis-Unnamed_172
Genes (1602): A1BG, A2M, AACS, AAK1, ABCD1, ABCD3, ABCE1, ABCF1, ABCF2, ABCF3, ABHD14B, ABI1, ABLIM1, ACAA2, ACACA, ACAD8, ACADM, ACADVL, ACAT1, ACBD3, ACO1, ACOT7, ACP1, ACP2, ACSL1, ACSL3, ACSL4, ACTG1, ACTL6A, ACTR1A, ADAM17, ADAR, ADGRE5, ADPGK, ADPRS, AEBP1, AFAP1L2, AFDN, AGFG1, AGO1, AGPAT2, AGPS, AGT, AHNAK, AHNAK2, AHSA1, AHSG, AIMP1, AIP, AK1, AK4, AKAP13, AKR1A1, AKR1B10, AKR1C2, AKR1C3, AKR7A2, ALB, ALDH1A1, ALDH1B1, ALDH1L2, ALDH3A2, ALDH3B1, ALDH4A1, ALDH6A1, ALG5, ALOX15B, ALOX5, ALOX5AP, ALPL, AMBP, AMPD2, AMPD3, ANGPTL2, ANK3, ANKRD17, ANKZF1, ANP32B, ANPEP, ANXA1, ANXA11, ANXA2, ANXA3, ANXA4, ANXA5, ANXA6, ANXA8, ANXA8L1, AP1B1, AP1G1, AP1M2, AP1S1, AP2A2, APBB1IP, APCS, API5, APMAP, APOA1, APOA4, APOB, APOBR, APOE, APOH, ARAP1, ARCN1, ARFGAP2, ARFGAP3, ARFIP1, ARHGAP25, ARHGAP4, ARHGAP45, ARHGDIA, ARHGDIB, ARHGEF16, ARHGEF6, ARL6IP5, ARMC10, ARPC5, ARPC5L, ARRB1, ARSA, ARSB, ASCC2, ASCC3, ASPN, ATG4B, ATIC, ATL2, ATL3, ATOX1, ATP13A1, ATP1A1, ATP1B1, ATP1B3, ATP2A2, ATP2A3, ATP5F1A, ATP5PO, ATP9A, ATXN3, AUP1, AZU1, BAG3, BAG6, BAIAP2, BAIAP2L1, BASP1, BCAP31, BCL10, BCL2L13, BGN, BICD2, BIN2, BMS1, BOP1, BPHL, BPI, BRIX1, BROX, BST1, BST2, BTF3, BTK, BYSL, BZW1, BZW2, C1QB, C1QC, C1R, C1S, C1orf116, C2, C3, C4A, C4B, C4BPA, C5, C6, C6orf132, C8A, C8B, C8G, C9, CA1, CA2, CAB39, CALCOCO1, CALD1, CALML3, CALU, CAMK1D, CAMP, CAND1, CAPN1, CAPNS1, CAPRIN1, CARHSP1, CARM1, CARMIL1, CASK, CASP7, CASP8, CAST, CAT, CC2D1A, CCDC124, CCDC6, CD109, CD14, CD163, CD177, CD2AP, CD38, CD5L, CD74, CD9, CDC37, CDC42BPB, CDC42BPG, CDC5L, CDH1, CDH3, CDK5RAP3, CDK9, CDV3, CEACAM8, CEBPZ, CELF2, CELSR2, CEP170B, CEPT1, CERS3, CERS6, CES1, CES2, CFB, CFD, CFH, CFL1, CGGBP1, CHCHD2, CHI3L1, CHID1, CHIT1, CHMP1B, CHMP3, CHMP6, CIAPIN1, CIRBP, CKAP5, CKMT1A, CLASP1, CLC, CLCA2, CLEC3B, CLIC4, CLIP1, CLPTM1L, CLPX, CLTB, CLTC, CLU, CLUH, CMPK1, CNN2, CNOT1, CNOT12, CNOT9, COASY, COBLL1, COG3, COG5, COL12A1, COL14A1, COL15A1, COL18A1, COL1A1, COL1A2, COL21A1, COL3A1, COL4A1, COL4A2, COL5A1, COL6A1, COL6A2, COL6A3, COL8A1, COMT, COPA, COPB2, COPG1, COPG2, CORO1A, CORO1B, CORO1C, CORO7, COTL1, COX6C, CP, CPA3, CPOX, CPQ, CPVL, CRABP1, CRABP2, CRK, CRKL, CRTAP, CRYAB, CRYBG1, CRYBG2, CSDE1, CSE1L, CSK, CSNK1A1, CSRP1, CSRP2, CTNNA1, CTNNA2, CTNNB1, CTNND1, CTPS1, CTSB, CTSG, CTSS, CTSZ, CTTN, CUL3, CUL4B, CUTA, CUX1, CWC22, CYB5R1, CYB5R2, CYBA, CYBB, CYBRD1, CYCS, CYFIP1, CYP4F3, DAB2, DAD1, DARS1, DBI, DBT, DCAF13, DCN, DCPS, DCTN2, DDAH2, DDI2, DDOST, DDRGK1, DDX18, DDX21, DDX27, DDX31, DDX3X, DDX5, DDX56, DDX60, DEGS1, DENND4C, DENR, DFFA, DGKA, DHCR24, DHPS, DHRS1, DHRS7B, DHX29, DHX36, DIAPH1, DIP2B, DLG1, DNAJA1, DNAJA3, DNAJB1, DNAJB11, DNAJB2, DNAJB6, DNAJC1, DNAJC7, DNM1L, DOCK2, DOCK6, DOCK8, DOK2, DOK3, DPP3, DPP7, DPT, DPYSL2, DPYSL3, DRG1, DSC2, DSC3, DSG2, DSG3, DSP, DSTN, DTX3L, DUOX1, DUOXA1, DUSP14, DUSP23, DYNC1H1, DYNC1I2, DYNC1LI2, DYNLL1, DYNLRB1, DYSF, EBNA1BP2, ECPAS, EEA1, EEF1A2, EEF1B2, EEF1D, EFEMP1, EFEMP2, EGFR, EHBP1L1, EHHADH, EIF2A, EIF2AK2, EIF2B1, EIF2S1, EIF2S2, EIF2S3, EIF3A, EIF3B, EIF3C, EIF3D, EIF3E, EIF3F, EIF3G, EIF3H, EIF3I, EIF3J, EIF3K, EIF3L, EIF3M, EIF4A1, EIF4A2, EIF4B, EIF4G1, EIF4G2, EIF4H, EIF5, EIF5A, EIF5B, EIF6, ELANE, ELAVL1, ELMO1, ELN, ELOB, EMD, EMILIN1, EML2, ENAH, ENG, ENO1, ENOPH1, EPB41L2, EPB41L3, EPHX2, EPPK1, EPS15, EPS15L1, EPS8L2, EPX, ERC1, ERLEC1, ERLIN2, ESRP1, ETF1, EVPL, EXOC1, EXOC4, EXOC6B, EXOC7, EXOC8, EZR, F11R, F12, F13A1, F2, FABP3, FABP5, FADD, FAF2, FAH, FAM120A, FAM162A, FAM3C, FAM91A1, FAP, FARSB, FASN, FASTKD2, FAT2, FAU, FBLIM1, FBLN1, FBLN2, FBLN5, FBN1, FBP1, FCER1G, FCGR3A, FCGRT, FCN1, FDPS, FDXR, FERMT1, FERMT3, FGA, FGB, FGG, FGR, FHL2, FKBP10, FKBP11, FKBP2, FKBP3, FKBP4, FLAD1, FLNB, FMNL1, FMOD, FMR1, FN1, FRMD8, FRYL, FSCN1, FTH1, FTL, FTSJ3, FUBP1, FUBP3, FUCA1, FUS, FXR1, G3BP1, G3BP2, GALK1, GALM, GAN, GANAB, GBE1, GBP1, GBP6, GC, GCA, GCN1, GET3, GFM1, GFUS, GGPS1, GGT5, GHDC, GIGYF2, GIMAP1, GIMAP4, GIMAP5, GIPC1, GIT2, GJA1, GLB1, GLG1, GLIPR2, GLO1, GLOD4, GLRX, GLRX3, GLTP, GMFG, GMIP, GMPPA, GMPPB, GMPS, GNA11, GNAI1, GNAI2, GNG12, GNG2, GNS, GOLGA2, GOLGB1, GPC1, GPD2, GPX1, GPX3, GPX4, GRAMD4, GRB2, GRHPR, GRK2, GRPEL1, GSDMC, GSPT2, GSR, GSS, GSTM2, GSTP1, GTF3C3, GTF3C5, GTPBP4, GUK1, GUSB, GYS1, H1-10, H1-2, H1-3, H1-5, H2AC21, H3-7, H4C1, HADH, HBA1, HBB, HBD, HCK, HCLS1, HDDC3, HDGF, HDLBP, HEATR1, HELZ2, HEXA, HGS, HIBCH, HIP1R, HK3, HLA-DPA1, HLA-DQA1, HLA-DQB1, HLA-DRA, HLA-DRB1, HLA-DRB5, HMGB2, HMGN2, HMOX1, HMOX2, HNRNPA0, HNRNPA1, HNRNPA3, HNRNPAB, HNRNPC, HNRNPDL, HNRNPK, HOOK1, HP, HPX, HRG, HS1BP3, HSD17B4, HSP90AA1, HSP90AB1, HSP90B1, HSPA13, HSPA2, HSPA4, HSPA4L, HSPA5, HSPA6, HSPA8, HSPB1, HSPD1, HSPE1, HSPG2, HSPH1, HTATIP2, HTRA1, HUWE1, HVCN1, HYOU1, ICAM3, IDH1, IDH2, IFI16, IFI30, IFI35, IFI44, IFIH1, IFIT1, IFIT3, IFIT5, IFT27, IGBP1, IGF2BP2, IGF2BP3, IGFALS, IGLL5, IGSF3, IL16, IL4I1, ILF3, ILK, IMP3, IMPACT, INF2, INPP1, INPP5D, IPO4, IPO7, IQGAP1, IQGAP2, IRF6, IRGQ, ISG15, ISG20L2, ITGA3, ITGA6, ITGAL, ITGAM, ITGAX, ITGB2, ITGB4, ITGB6, ITIH1, ITIH2, ITIH4, ITPA, ITPR3, ITPRID2, IVL, JAK1, JMJD7, JPT2, JUN, JUP, KANK1, KANK2, KARS1, KCTD12, KDM2A, KEAP1, KHDRBS1, KHSRP, KIAA1217, KIDINS220, KIF13A, KIF5B, KLC1, KLC2, KLC3, KNG1, KPNA1, KPNA4, KPNA6, KRR1, KTN1, KYAT3, KYNU, LAD1, LAMA4, LAMA5, LAMB1, LAMB2, LAMC1, LARP1, LARP4, LARP4B, LBR, LCLAT1, LCN2, LCP1, LCP2, LDHA, LDHB, LETM1, LGALS1, LGALS3, LGALS7, LGALS9, LGMN, LIMA1, LIMD2, LIN7C, LMAN1, LMAN2, LMCD1, LMNA, LMNB1, LPCAT2, LPP, LRP1, LRRC15, LRRC47, LRRC57, LRRFIP1, LRSAM1, LSG1, LSP1, LSR, LTBP1, LTBP2, LTF, LUM, LUZP1, LY6D, LYN, LYPD3, LYZ, LZIC, MACF1, MACROH2A2, MAGEA4, MAGEB2, MAGEC1, MAL2, MAN1A1, MAN2B1, MANF, MAOA, MAOB, MAP1S, MAP4, MAP7, MAP7D1, MAPK1IP1L, MAPRE1, MARCKS, MARK2, MARK3, MAT2A, MATR3, MBD2, MCEMP1, MCL1, MEAK7, MECP2, METAP2, MFAP2, MFAP4, MFAP5, MFF, MGAM, MICAL1, MICALL1, MIF, MLEC, MMP1, MMP12, MMP2, MMP8, MMP9, MMRN1, MMS19, MNDA, MOGS, MPDU1, MPHOSPH10, MPO, MPP7, MPST, MRC1, MRC2, MRE11, MRI1, MRPS23, MRPS27, MSRA, MTDH, MTHFD1L, MTMR1, MTPN, MTREX, MVD, MVP, MX1, MXRA5, MYADM, MYD88, MYDGF, MYO1B, MYO1E, MYO1F, MYO1G, MYO3B, MYO6, MZB1, NAA15, NAA25, NAA50, NAAA, NACA, NAGLU, NAP1L4, NAPA, NAPRT, NAT10, NAV1, NAXE, NCBP2, NCDN, NCEH1, NCF1, NCF2, NCF4, NCK1, NCK2, NCKAP1, NDE1, NDRG1, NDUFA12, NDUFA13, NDUFB4, NDUFB8, NDUFB9, NDUFS3, NDUFV1, NDUFV2, NECTIN4, NEDD4L, NEDD8, NELFE, NHERF1, NHLRC2, NHSL3, NIBAN1, NIBAN2, NID1, NID2, NIFK, NIT1, NIT2, NLN, NME2, NMI, NMT1, NNMT, NNT, NOC2L, NOL6, NOP2, NOP58, NOP9, NPEPPS, NPLOC4, NPM1, NPM3, NQO1, NRAS, NSDHL, NSF, NSFL1C, NSUN2, NT5C3A, NUCB1, NUCB2, NUCLEOLIN, NUDC, NUDT21, NUMA1, NUP153, NUP210, NUP214, NXN, OAS1, OAS2, OAS3, OASL, OCIAD2, OGA, OGN, OLA1, OLFM4, OLFML1, OLFML3, OPA1, OPLAH, OPTN, ORM1, OSBP, OTUB1, OTUD4, OXSR1, P3H1, PA2G4, PABPC1, PABPC4, PACSIN3, PADI2, PADI4, PAK4, PALLD, PARD3, PARP1, PARP10, PARP12, PARP14, PARP9, PATL1, PAWR, PC, PCBD1, PCBP1, PCK2, PCNP, PCOLCE, PCYT1A, PCYT2, PDCD11, PDCD5, PDGFRB, PDHB, PDIA4, PDIA5, PDIA6, PDK3, PDLIM1, PDLIM5, PECAM1, PES1, PFAS, PFDN1, PFDN2, PFDN5, PFDN6, PFKP, PFN1, PFN2, PGAM1, PGAM5, PGD, PGLYRP1, PGLYRP2, PGM2, PGRMC2, PHGDH, PICALM, PIEZO1, PIGO, PIN1, PIP4K2A, PIP4K2C, PIR, PITPNB, PITPNM1, PKM, PKN1, PKN2, PKP1, PKP3, PKP4, PLAA, PLCB3, PLCD1, PLCG2, PLD3, PLEC, PLEK, PLEKHA1, PLEKHF2, PLEKHG3, PLEKHO2, PLG, PLIN3, PLP2, PLS3, PML, PMPCB, PMVK, PODN, POGLUT3, POLDIP2, POLDIP3, POLR1C, POP1, POSTN, PPA1, PPFIA1, PPFIBP1, PPIA, PPIB, PPID, PPIF, PPIG, PPL, PPP1CA, PPP1CB, PPP1R13L, PPP1R14B, PPP1R14C, PPP1R7, PPP2CA, PPP2R1A, PPP2R2A, PPP2R5E, PPP4R1, PPP6R3, PPT1, PRAF2, PRDX2, PRDX4, PRDX5, PRDX6, PRELP, PREX1, PRG2, PRKACA, PRKACB, PRKAR1A, PRKCA, PRKCB, PRKRA, PRNP, PROM2, PROS1, PRPF40A, PRRC2B, PRRC2C, PRRX1, PRTN3, PRXL2A, PSIP1, PSMB10, PSMC1, PSMC2, PSMC3, PSMC5, PSMD11, PSMD12, PSMD13, PSMD2, PSMD5, PSME2, PSME3, PSMG1, PTBP1, PTBP3, PTGFRN, PTGIS, PTPA, PTPN6, PTPRC, PTPRCAP, PTPRE, PTPRF, PTPRJ, PTX3, PUF60, PUM3, PWP1, PXDN, PYCARD, PYCR1, PYGB, PYGL, PYM1, RAB10, RAB12, RAB14, RAB18, RAB23, RAB25, RAB27A, RAB27B, RAB3GAP1, RAB3GAP2, RAB8B, RABGGTA, RABL6, RAC1, RAC2, RAD23A, RAD23B, RALB, RAN, RANBP1, RANGAP1, RAP1A, RAP1GDS1, RARS1, RASAL3, RBM12B, RBM14, RBM28, RBM4, RBM42, RBP1, RBP4, RBX1, RCN1, RCN2, RCN3, REL, RELA, RELCH, RENBP, RETN, RGS14, RGS19, RHOC, RHOG, RHOT2, RIGI, RIN1, RIPK1, RMDN3, RNASE2, RNASE3, RNH1, ROCK2, RPAP1, RPF2, RPL10, RPL10A, RPL11, RPL12, RPL13, RPL14, RPL15, RPL17, RPL18, RPL19, RPL21, RPL23, RPL23A, RPL24, RPL26, RPL27, RPL28, RPL29, RPL3, RPL31, RPL32, RPL34, RPL35, RPL35A, RPL36, RPL37A, RPL38, RPL4, RPL5, RPL6, RPL7, RPL7A, RPL7L1, RPL8, RPL9, RPN1, RPN2, RPP30, RPS10, RPS11, RPS13, RPS14, RPS15, RPS16, RPS18, RPS19, RPS20, RPS23, RPS24, RPS25, RPS28, RPS29, RPS3, RPS3A, RPS4X, RPS5, RPS6KA4, RPS7, RPS8, RPS9, RRAS2, RRBP1, RRP12, RRP15, RRP8, RRS1, RSL1D1, RTN4, RUVBL1, S100A10, S100A11, S100A12, S100A14, S100A16, S100A2, S100A4, S100A8, S100A9, S100P, SACK1A, SACK1B, SACK1C, SACK1G, SACK1H, SACM1L, SAMD9, SAMHD1, SARS1, SART1, SCCPDH, SCP2, SCRIB, SDR16C5, SEC11C, SEC13, SEC16A, SEC22B, SEC23A, SEC23B, SEC24A, SEC24C, SEC24D, SEC31A, SELENBP1, SEPTIN1, SEPTIN10, SEPTIN11, SEPTIN6, SEPTIN9, SERBP1, SERPINA1, SERPINA3, SERPINA4, SERPINB1, SERPINB10, SERPINB5, SERPINB9, SERPINC1, SERPIND1, SERPINF1, SERPING1, SERPINH1, SET, SF3A1, SF3A3, SF3B2, SF3B6, SFN, SGSH, SH3GLB1, SH3GLB2, SH3KBP1, SHC1, SHTN1, SIGLEC5, SIRT5, SKP1, SLAIN2, SLC25A11, SLC25A13, SLC25A22, SLC27A4, SLC2A1, SLC44A1, SLC4A1, SLFN5, SLK, SLTM, SMAD1, SMAP1, SMAP2, SMCHD1, SNAPIN, SND1, SNTB1, SNTB2, SNX1, SNX18, SNX2, SNX9, SOD2, SOD3, SORD, SOWAHC, SP100, SPAG9, SPARC, SPATS2L, SPCS2, SPCS3, SPINT1, SPR, SPRR1B, SPTAN1, SPTBN2, SPTLC1, SRM, SRP14, SRP68, SRP72, SRPRA, SRPRB, SRPX, SRRM2, SSB, SSBP1, SSH3, SSR1, SSR3, SSR4, SSRP1, STAB1, STAM, STAM2, STARD5, STAT1, STAT2, STAT3, STAT6, STAU1, STIM1, STIP1, STK10, STK24, STK3, STK4, STOML2, STRAP, STRN3, STT3A, STT3B, STX17, STX7, STXBP2, SUCLG2, SUGT1, SUN1, SUN2, SUSD2, SVIL, SYNCRIP, SYNE2, SYNJ2BP, SYNPO, SYTL1, TACC2, TACSTD2, TAGLN, TAGLN2, TARS1, TARS2, TAX1BP3, TBC1D10A, TBC1D2, TBC1D2B, TBCA, TBL1XR1, TBXAS1, TCAF2, TCERG1, TF, TFG, TGFB1I1, TGFBI, TGM2, THBD, THBS1, THBS2, THEMIS2, THRAP3, THUMPD1, THY1, THYN1, TIMM44, TIMP1, TIPRL, TJP1, TJP2, TKT, TMA7, TMBIM1, TMCO1, TMEM11, TMEM134, TMEM165, TMEM214, TMEM258, TMEM263, TMEM33, TMEM63A, TMLHE, TMPO, TMT1A, TMTC3, TNC, TNS1, TNS3, TNS4, TNXB, TOMM70, TOP2B, TP63, TPD52, TPD52L1, TPD52L2, TPM1, TPP1, TPT1, TRAP1, TRAPPC8, TRIM14, TRIM28, TRIM29, TRIP12, TRIP6, TRMT10C, TRNT1, TRPM4, TSG101, TSN, TTC1, TTC4, TTLL12, TTR, TUBA1C, TUBB2A, TUBB3, TUBB4A, TUBB4B, TUBB6, TUFT1, TUT7, TWF1, TXLNA, TXNDC17, TXNDC5, TXNDC9, TYMP, UBA6, UBAP1, UBAP2L, UBE2K, UBE2L3, UBE2V1, UBE3C, UBLCP1, UBQLN1, UBQLN2, UBQLN4, UBR4, UBXN1, UCHL3, UFD1, UFM1, UMPS, UNC13D, UNC45A, UNG, USP10, USP14, USP5, UTP14A, UTP15, VAPA, VAPB, VARS1, VASP, VAT1, VAV1, VBP1, VCAN, VCP, VDAC2, VIM, VPS26A, VPS35, VSNL1, VTA1, VTN, VWA1, VWF, WASF2, WDR36, WDR43, WDR47, WIPF1, WIPF2, WNK1, XPNPEP1, XPO1, XPO7, XRN1, XRN2, YARS1, YARS2, YBX1, YBX3, YIPF5, YKT6, YTHDC1, YTHDF2, YTHDF3, YWHAB, YWHAG, YWHAH, YWHAQ, ZC3H15, ZC3HAV1, ZDHHC5, ZFPL1, ZNF185, ZNF598, ZNRD2

Column: mmc2.xlsx-4_-_most_variable_proteins-Unnamed_148
Genes (513): A2M, A2ML1, ABCD1, ABCD3, ABCF3, ABLIM1, ACAA1, ACADVL, ACAT1, ACAT2, ACTG2, ACTN2, ADK, AGL, AKR1B1, AKR1B10, AKR1C3, ALB, ALDH16A1, ALDH2, ALDH3A1, ALDH3A2, ALDH9A1, ALDOA, ALOX12B, ALOX15B, ALOXE3, AMBP, ANXA3, ANXA6, ANXA8L1, APEH, APOA1, APOB, APOC3, APOD, APPL1, ARFGAP3, ARG1, ARHGDIB, ARL3, ARL8B, ARPC1A, ASAH1, ASNS, ASPRV1, ASS1, ATP1A1, ATP1B3, ATP5F1B, ATP5ME, ATP5PB, ATP5PD, ATP6V0A1, ATP6V1A, ATP6V1D, ATP6V1G1, AZGP1, AZU1, B2M, BLMH, BPIFA1, BTF3, C1QBP, C1orf116, C3, C4B, CALCOCO1, CALML3, CALML5, CAMK2D, CAPZA2, CASP1, CASP14, CAT, CD109, CD59, CD9, CDSN, CEACAM8, CELF1, CERS3, CFB, CKMT1A, CLC, CLU, CMPK2, COL17A1, COL1A2, COL6A3, COL7A1, CORO1A, COX5A, COX5B, COX6C, COX7A2, CP, CPA4, CPM, CPSF7, CRABP2, CREG1, CRNN, CRYAB, CST3, CST4, CST6, CSTA, CSTB, CTSA, CTSB, CTSC, CTSD, CTSG, CTSH, CTSV, CUL3, CYC1, DAD1, DBI, DBT, DCD, DCXR, DDAH2, DDB1, DDOST, DDT, DDX21, DEGS1, DES, DLAT, DSC1, DSG1, DTD1, DUSP14, DYNLL2, DYNLT1, ECH1, ECHDC1, ECHS1, ECM1, EHD2, EIF2B5, EIF2S3, EIF3M, ELANE, EMC1, ENDOD1, EPHX1, EPHX2, EPS8L1, EPX, ERBIN, ERLIN2, ERMP1, ERO1A, EVPL, EXOC1, EXOC4, FABP3, FAM162A, FASN, FBP1, FDPS, FGA, FGB, FGG, FKBP8, FN1, FNTA, FTH1, FTL, GAA, GALT, GAN, GARS1, GATD1, GBA1, GBE1, GBP1, GBP6, GC, GCA, GGCT, GGH, GJA1, GLRX, GLS, GLTP, GLYR1, GM2A, GMPR2, GNPDA1, GNPNAT1, GNS, GPHN, GPNMB, GPX1, GRAMD4, GRSF1, GSDMA, GSTO1, H1-4, HACL2, HAL, HBA1, HBB, HBD, HDHD3, HEBP2, HIBADH, HIBCH, HIP1R, HK2, HP, HPRT1, HPX, IBA57, ICAM1, IDE, IDH1, IDH3G, IFI44, IFIT1, IFIT2, IFIT3, IGLL5, IL1RN, IL36G, IMPA1, IMPA2, INPP1, ISG15, ISG20, ITGA3, ITGA6, ITGB1, ITGB4, ITIH2, ITIH4, ITM2B, IVL, JCHAIN, JMJD7, JUP, KLK7, KNG1, KPLCE, KPNA2, KPRP, LAMA3, LAMP1, LAMP2, LAP3, LCN1, LCN2, LCP1, LDHAL6B, LDHB, LGALS3, LGALSL, LMAN1, LMNB2, LNPEP, LONP1, LORICRIN, LSM3, LSM8, LSS, LTF, LUM, LY6D, LYPD3, LYPLA1, LYZ, MAL2, MAN2B1, MAN2C1, MAOA, MAP2K1, MBOAT7, MCM3, ME1, MEMO1, METAP2, MGST2, MNDA, MPO, MRPL12, MRPL47, MT-CO2, MTCH2, MUCL1, MVK, MX1, MX2, MYADM, MYO18A, MYO6, NAGK, NAMPT, NCCRP1, NDRG1, NDUFA13, NDUFB9, NDUFS8, NDUFV2, NECTIN1, NECTIN4, NEU2, NIPSNAP3A, NLRX1, NME1, NPC1, NPM3, NRDC, NRM, NT5C3A, NUCB2, NUDT16, NUDT5, NUP133, OASL, ORM1, OXCT1, PAFAH1B1, PAFAH1B2, PAICS, PCNA, PCYOX1, PDLIM4, PDXK, PEPD, PFKL, PGLYRP2, PHGDH, PIGR, PIN4, PIP, PITHD1, PLBD1, PLBD2, PLCD1, PLD3, PLOD3, PLP2, PNP, POF1B, POGLUT1, POR, POTEI, PPL, PPOX, PPP1R11, PPP1R12A, PRDX2, PRELP, PREP, PRKAR2A, PRKCD, PRKD2, PRMT1, PRMT5, PRPF3, PRPS2, PRPSAP2, PRRC1, PRTN3, PSAP, PSMA4, PSMA5, PSMA7, PSMB10, PSMB2, PSMB3, PSMB5, PSMB7, PSMB8, PSMD10, PSMD14, PTGES, PTGR1, PTGS1, PTPN6, PTRH2, PURA, PURB, PYCARD, PYCR2, RAB25, RAB5B, RALA, RALYL, RASAL1, RBBP9, REXO2, RHOA, RIGI, RNASE7, RNF31, RO60, RPIA, RPS11, RRP9, S100A13, S100A16, S100A4, S100A6, S100A7, S100A8, S100A9, SACK1A, SAMHD1, SBSN, SCARB2, SCGB1D2, SDCBP2, SDHA, SDHB, SDR16C5, SDR9C7, SEC61A1, SELENBP1, SERPINA1, SERPINA12, SERPINA3, SERPINB12, SERPINB13, SERPINB2, SERPINB3, SERPINB4, SERPINB5, SERPINB7, SERPINB8, SERPINE2, SERPING1, SERPINH1, SGPL1, SGSH, SH3GL1, SH3GLB2, SLC25A1, SLC2A1, SLC3A2, SLC7A5, SLURP2, SNRPD3, SNRPE, SOD1, SOD2, SPINT1, SPRR1A, SPRR1B, SPRR2D, SPTBN2, SSR1, STMN1, STOML2, STRAP, SUCLG2, SYNGR2, SYPL1, TACSTD2, TCIRG1, TF, TGFBI, TGM1, TGM3, TGM5, TM9SF2, TMCO1, TMED2, TMED7, TMEM205, TMEM43, TMEM79, TMX1, TMX4, TNC, TNFAIP2, TOLLIP, TP53I3, TPI1, TPM1, TPP1, TPPP3, TRADD, TSNAX, TST, TTR, TUBGCP2, TUFT1, TXN, TXNRD1, U2AF2, UQCRB, UQCRC1, UQCRC2, UQCRFS1, USP15, USP7, VAMP8, VAT1, VDAC1, VDAC3, VIM, VPS26B, VWA5A, WARS1, WDR77, WDR91, YWHAE, ZG16B
